Paper: PMC5515926
Gene lists read by software from the paper's tables and supplementary files (Rummagene). Names were converted to human gene symbols, whatever the organism studied; row order is not kept.

Column: 41598_2017_Article_6219.nxml--MMP_type
Caption: evaluated based on five-fold cross-validation tests for all six MMPs (Fig. 4 and Table **2**)  Predictive performance of the transfer-learning method and baseline method evaluated based on the five-fold cross validation testsMMP-2BLMMP-3MMP-7MMP-8MMP-9MMP-12
Genes (6): MMP12 MMP2 MMP3 MMP7 MMP8 MMP9
